Gene lists read by software from the paper's tables and supplementary files (Rummagene). Names were converted to human gene symbols, whatever the organism studied; row order is not kept.

Genes (23): TMED5 TCEAL4 PPP1R14B IL6ST ATP6V1F GYG1 GNS RETREG1 BTF3L4 ELOVL3 YWHAZ ERGIC2 ATP11C TEX30 GOT2 ARL6IP5 SLC7A5 FZD6 CFL2 SRGN SDCBP DUSP9 PRKAR1A
Column: FEB4-11-1814.nxml--Gene_symbols
Caption: genes, RNA sequencing studies were performed in the two GC cell lines (SGC7901 and BGC8**2**)  The top 23 coding genes that most downregulated by miR‐194 mimics in gastric cancerNumberARL6IP5ATP11CATP6V1FBTF3L4CFL2DUSP9ERGIC2FZD6GYG1IL6STPPP1R14BGNSRETREG1SDCBPPRKAR1AGOT2SLC7A5ELOVL3SRGNTCEAL4TEX30TMED5YWHAZ

Paper: PMC8255842
